Gene lists read by software from the paper's tables and supplementary files (Rummagene). Names were converted to human gene symbols, whatever the organism studied; row order is not kept.

Genes (44): PLTP, SAA1, APOC4, HBB, PCYOX1, APOF, APMAP, APOC2, AMBP, PCSK9, APOB, LPA, VTN, HP, C3, IGFALS, TF, GPLD1, APOE, APOA1, CLU, PON1, AHSG, GC, APOL1, APOM, APOA4, CETP, CST3, A1BG, LCAT, APOA2, RBP4, APOC3, ORM1, APOA5, APOC1, TTR, APOD, PON3, APOH, SERPINA1, ALB, SAA4
Column: 13098_2023_Article_1007.nxml--Gene
Caption: HBB and Orm1 with PWV, with no association of any protein with FMD (Table **3**)  Correlation between vascular function and HDL2 and HDL3 proteomics in subjects with T1D and controlsT1DA1ATA1BGApoA-IApoA-IIApoA-IVApoBApoEApoFApoL-IC3CLUHBBGPLD1IGFALSLCATLp(a)PCSK9PCYOXPON1SAA4VTNControlsApoC- IVCETPOrm1RBP4

Genes (15): A1BG, PON1, VTN, SERPINA1, RBP4, CETP, IGFALS, PCSK9, LCAT, C3, SAA4, HBB, APOA2, GPLD1, CLU
Column: 13098_2023_Article_1007.nxml--Unnamed_0

Paper: PMC10007776
